Paper: PMC12520979 (part 2 of 2)
Gene lists read by software from the paper's tables and supplementary files (Rummagene). Names were converted to human gene symbols, whatever the organism studied; row order is not kept.

Column: 44161_2025_710_MOESM7_ESM.xlsx-Sheet_1_-_Carotid_Alsaigh_SMC_2-Carotid_Alsaigh_SMC_2v0_markers
Genes (1345): A1BG A2M A4GALT ABCA6 ABCA8 ABCC9 ABI3BP ABRACL ACADL ACAT1 ACTA2 ACTB ACTC1 ACTG2 ACTN1 ACTN4 ADAMTS1 ADCY5 ADD3 ADH1B ADH5 ADI1 ADIRF ADRA2C ADSS1 AEBP1 AEBP2 AGT AGTRAP AKAP1 AKAP12 AKAP6 AKR1A1 AKR1C1 AKR1C2 AKT1 ALDH1A2 ALDH1B1 ALDH2 ALDH3A2 ALDH9A1 AMIGO2 ANAPC16 ANGPT2 ANGPTL1 ANGPTL2 ANK3 ANKH ANKRD12 ANKRD28 ANP32B ANP32E ANXA1 ANXA11 ANXA2 ANXA5 AOC3 AOPEP APLP2 APOC1 APOE APOL1 APOL3 APOL6 APOOL APP APRT ARF4 ARHGAP10 ARHGAP18 ARHGAP21 ARHGAP29 ARHGAP42 ARHGAP5 ARHGDIB ARHGEF10L ARHGEF25 ARID4A ARID5B ARL4A ARL4C ARL6IP4 ARL6IP5 ARMCX1 ARPC1A ARPC1B ARPC3 ARPC4 ART4 ASAH1 ASAP1 ASAP2 ASB2 ASH1L ASPH ASPN ASS1 ATF3 ATF4 ATL2 ATL3 ATP1A1 ATP1A2 ATP2A2 ATP5F1A ATP5MG ATP5MJ ATP5MK ATRAID ATRX AXL B2M B4GALT1 BACE2 BAG2 BARD1 BCAM BEX3 BEX4 BGN BHLHE40 BICC1 BIRC3 BMERB1 BNIP2 BPTF BRD7 BST1 BST2 BTC BTG1 BTG2 BZW1 C11orf96 C12orf75 C1GALT1 C1QTNF1 C1R C1RL C1S C1orf122 C22orf39 C3orf70 C5orf15 C5orf24 C7 C8orf34 CACYBP CALCRL CALD1 CALHM2 CALM1 CALM2 CALM3 CALU CAMK2G CAMLG CAMTA1 CAP1 CAP2 CAPG CAPZA2 CARD16 CASP4 CASQ2 CAV1 CAV2 CAVIN1 CAVIN2 CAVIN3 CBX1 CBX6 CCDC102B CCDC107 CCDC6 CCDC68 CCDC80 CCDC88A CCL19 CCL2 CCL21 CCL4 CCL5 CCN1 CCN2 CCN5 CCND1 CCNG1 CCNI CCNL1 CCPG1 CCT3 CCT7 CD109 CD151 CD200 CD47 CD55 CD58 CD59 CD63 CD68 CD74 CD81 CD9 CD99 CDC42 CDC42EP1 CDC42EP5 CDC73 CDH11 CDKN1B CDKN2A CDO1 CDS2 CEBPD CERCAM CFAP36 CFDP1 CFH CFI CFL1 CFL2 CHCHD10 CHIC2 CHMP3 CHMP4B CHPF CHST1 CHSY1 CHURC1 CIB1 CIBAR1 CIMAP1B CIRBP CISD1 CKMT2 CLEC11A CLIC1 CLIC3 CLIC4 CLIP1 CLU CMKLR1 CMTM3 CNBP CNIH1 CNN1 CNN3 CNTN4 COL12A1 COL15A1 COL18A1 COL1A1 COL1A2 COL3A1 COL4A1 COL5A1 COL5A2 COL6A1 COL6A2 COL6A3 COL8A1 COLEC12 COPRS COPZ2 COX14 COX20 COX5B COX6A1 COX6C COX7A2 COX7A2L COX7C COX8A COXFA4 COXFA4L2 CP CPE CPED1 CPNE3 CPQ CRABP2 CREBRF CRIP1 CRISPLD1 CRTAC1 CRTAP CSDC2 CSDE1 CSF1 CSRP1 CSRP2 CST3 CTBS CTHRC1 CTNNA1 CTSA CTSB CTSC CTSK CTSS CTSZ CTTNBP2 CXCL12 CXXC5 CYB5A CYBA CYBRD1 CYFIP2 CYP1B1 CYP7B1 CYTL1 DAAM1 DAB2 DACT3 DAD1 DAPK3 DCN DDIT4 DDX21 DDX5 DECR1 DEPP1 DES DEXI DIO2 DLX5 DMD DNAJA1 DNAJB1 DNAJB6 DNAJC1 DNAJC15 DNAJC19 DNPH1 DPP7 DPT DSEL DST DSTN DTNA DUSP26 DUSP3 DUSP6 DYNC1LI2 DYNLL2 EBF1 ECE1 ECHS1 ECM1 ECRG4 EEF2 EFEMP1 EFEMP2 EFHD1 EGR1 EID1 EIF1AY EIF2S3 EIF3A EIF3F EIF3H EIF3L EIF4A1 EIF4A2 EIF4B EIF4H ELK3 ELN EMD EMP1 EMP3 ENAH ENG ENO2 ENPP1 ENPP2 ENSA EPB41L2 EPHA3 EPHX1 ERLEC1 ESAM ESD ETHE1 ETV1 EVA1B EVL EZH1 F2R F3 FABP3 FADS3 FAM114A1 FAM13C FAM174C FAM229B FAM3C FAP FAT3 FAT4 FAU FBLIM1 FBLN1 FBLN2 FBN1 FBXL22 FBXO32 FCGRT FERMT2 FGF7 FGL2 FHL1 FHL2 FHL5 FIBIN FILIP1 FILIP1L FKBP10 FKBP11 FKBP14 FKBP2 FLNA FLOT1 FLRT2 FN1 FNDC4 FOS FOSB FOXC1 FOXN3 FOXS1 FRMD4B FRZB FST FSTL1 FTL FUOM FXR1 FXYD1 FXYD5 FZD8 G0S2 GABARAPL2 GADD45B GADD45G GALK1 GAP43 GAPDH GASK1B GBP1 GBP2 GBP4 GDI2 GEM GGT5 GHITM GJA1 GKAP1 GLIPR1 GLRX GLS GLT8D1 GLT8D2 GLUL GMDS GNAI1 GNAI2 GNAS GNG5 GOLGA4 GOLIM4 GOLM1 GPC6 GPM6B GPX3 GPX7 GPX8 GRB2 GRIA2 GRN GSN GSTM3 GSTP1 GUCY1A1 GUK1 GULP1 GUSB GYG1 GYPC H2AZ1 H3-3B HACD1 HADH HAGH HAPLN1 HAPLN3 HCFC1R1 HDGFL3 HDLBP HDX HES1 HES4 HEXA HEXB HEY2 HINT1 HLA-A HLA-B HLA-C HLA-DMA HLA-DPA1 HLA-DPB1 HLA-DRA HLA-DRB1 HLA-DRB5 HLA-E HM13 HMGB1 HMGN2 HNRNPA1 HNRNPA3 HNRNPD HNRNPH3 HNRNPK HNRNPM HRCT1 HSP90AA1 HSP90AB1 HSP90B1 HSPA1A HSPA1B HSPA2 HSPA5 HSPA8 HSPB1 HSPB6 HSPB7 HSPB8 HTATSF1 HTRA1 HYI ID1 ID3 IDH3G IER2 IER3 IER5L IFI16 IFI27 IFI27L2 IFI35 IFI44L IFI6 IFIT1 IFIT2 IFIT3 IFITM1 IFITM2 IFITM3 IFNAR1 IFNGR1 IFNGR2 IFT57 IGFBP2 IGFBP3 IGFBP4 IGFBP5 IGFBP6 IGFBP7 IKBIP IL13RA1 IL15RA IL1R1 IL32 IL33 IL34 IL6ST ILK INAFM1 INHBA INPP5A INSR INTS6 IPO7 IQGAP1 IRAG1 IRF1 ISG15 ISLR ITGA10 ITGA7 ITGA8 ITGB1BP1 ITGB5 ITGBL1 ITM2A ITM2B ITM2C ITPR2 JAK2 JTB JUN JUNB JUND KANK1 KANK2 KCNA5 KCNAB1 KCNJ8 KCNK17 KCNMA1 KCNMB1 KCNT2 KCTD10 KCTD9 KDELR1 KDELR2 KDELR3 KHDRBS1 KIAA0232 KIF1C KIF5B KITLG KLF10 KLF15 KLF2 KLF4 KLHL42 KMT2A KPNB1 KRT10 KRT17 KRT8 KRTCAP2 KTN1 LAMA2 LAMA4 LAMB1 LAMB2 LAP3 LAPTM4A LDAF1 LDB2 LDB3 LDHA LDHB LDOC1 LGALS3 LGALS3BP LGI2 LGMN LGR6 LIMA1 LIMCH1 LIMS2 LITAF LMAN1 LMCD1 LMNA LMO2 LMO4 LMO7 LMOD1 LOX LOXL1 LPAR1 LPP LRP1 LRRC17 LRRC32 LRRFIP2 LSP1 LTBP1 LTBP2 LTBP4 LTC4S LUC7L3 LUM LUZP1 LXN LY6E LY96 MAGED2 MANBAL MAOA MAOB MAP1B MAP3K20 MAP4 MARCHF2 MARCHF6 MARCKS MARVELD1 MATN2 MCAM MCL1 MCUB MDFIC MDK MEDAG MEF2A MEF2C MESD MFAP2 MFAP4 MFGE8 MGP MGST3 MIDN MIF MINDY2 MMP2 MMP23B MMP24OS MOAP1 MOB2 MPP7 MPZL1 MRAP2 MRC2 MRFAP1 MRGPRF MRPL17 MRPL33 MRPL49 MRPS6 MSRB2 MSRB3 MSX1 MT-ATP6 MT-CO1 MT-CO3 MT-ND1 MT-ND4 MT-ND4L MT1E MT1F MT1M MT2A MTURN MXI1 MXRA5 MXRA7 MXRA8 MYC MYDGF MYEF2 MYH10 MYH11 MYH9 MYL12A MYL12B MYL6 MYL9 MYLK MYOCD MYOM1 MZT2B NAMPT NAV1 NBEAL1 NBL1 NCOA7 NCOR1 NCS1 NDUFB10 NDUFB5 NDUFB7 NDUFB8 NDUFB9 NET1 NEXN NFIA NFIX NFKBIA NFKBIZ NHERF2 NIBAN1 NICOL1 NIPSNAP2 NME1 NME4 NNMT NPC2 NPDC1 NPM1 NPNT NPTN NPTX2 NQO1 NQO2 NR2F2 NR4A1 NRGN NRP1 NSRP1 NT5DC2 NT5E NTF3 NTRK2 NTRK3 NUCB2 NUCLEOLIN NUDC NUDT1 NUDT4 NUDT5 NXPH3 ODAD3 ODF2L OLFML1 OLFML3 OMD OS9 OSBPL1A OSMR OSTC OSTF1 P4HA1 P4HA2 P4HB PABIR1 PACSIN2 PACSIN3 PALLD PAM PARK7 PARP14 PATJ PAWR PBXIP1 PCBD1 PCDH7 PCM1 PCNP PCOLCE PCOLCE2 PCYOX1 PDCL3 PDE4D PDE5A PDGFA PDGFD PDGFRA PDGFRB PDGFRL PDIA3 PDIA4 PDIA6 PDK2 PDK4 PDLIM3 PDLIM4 PDLIM5 PDLIM7 PDZRN3 PDZRN4 PEA15 PEBP1 PEF1 PEX19 PFN1 PFN2 PGF PGLS PGM1 PGM5 PGR PGRMC1 PHACTR1 PHB2 PHGDH PHIP PHLDA1 PHLDA2 PHLDB1 PIAS1 PIK3R1 PIM3 PIN1 PITPNB PJA2 PLAAT4 PLAC9 PLAGL1 PLAT PLAUR PLCG2 PLCL1 PLD3 PLEC PLEKHA4 PLEKHO1 PLGRKT PLK3 PLN PLPP1 PLPP5 PLS3 PLSCR1 PLSCR4 PLTP PMP22 PNISR PNKD PNN PODNL1 POLR1E POLR2H POSTN PPA1 PPDPF PPIB PPIC PPIP5K2 PPM1K PPP1CA PPP1CB PPP1R12A PPP1R12B PPP1R14A PPP1R15A PPP1R1A PPP1R3B PPP1R3C PPP2R1A PPP2R2B PPP3CA PPP4R3B PRDM6 PRDX2 PRDX4 PRELP PREX2 PRKAR1A PRKAR2A PRKG1 PRMT2 PROCR PROS1 PRRX1 PRRX2 PRSS23 PRUNE2 PSIP1 PSMB8 PSMB9 PSME2 PTGDS PTGER3 PTGIR PTGIS PTHLH PTMA PTMS PTN PTP4A3 PTPN11 PTPN12 PTPRD PTTG1IP PURA PXDC1 PXK PXMP2 PYCARD PYGB RAB13 RAB4A RAB9B RAD23A RALY RAMP1 RAP1A RARRES1 RARRES2 RASGRP2 RASL12 RASSF3 RBBP7 RBMS3 RBPMS RCAN2 RCN3 RDX RECQL RERG RERGL REXO2 RGS10 RGS16 RGS2 RGS5 RGS7BP RHOB RHOQ RIMKLB RNASEH2C RND3 RNF115 ROCK1 ROCK2 RPL10A RPL12 RPL13 RPL13A RPL14 RPL15 RPL21 RPL22L1 RPL23 RPL23A RPL27 RPL27A RPL28 RPL37A RPL38 RPL39 RPL4 RPL5 RPL7 RPL9 RPLP0 RPLP1 RPS11 RPS12 RPS14 RPS16 RPS2 RPS20 RPS21 RPS25 RPS29 RPS3A RPS6KA6 RPS7 RRAD RRAS RRBP1 RSF1 RSL24D1 RTF1 RTF2 RTN1 RUNX1 S100A10 S100A11 S100A13 S100A16 S100A3 S100A4 S1PR3 SAMHD1 SARAF SAV1 SBSPON SCARB2 SCRG1 SCUBE3 SCX SDC2 SDF2L1 SEC11A SEC14L1 SEC31A SEC61B SEC61G SELENBP1 SELENOF SELENOM SELENOP SELENOS SELENOW SEMA3D SEMA5A SENP6 SEPTIN10 SEPTIN4 SEPTIN7 SERBP1 SERP1 SERPINE1 SERPINE2 SERPINF1 SERPING1 SERPINH1 SERTAD1 SESTD1 SET SF3B2 SFRP2 SFRP4 SH3BGR SH3BGRL SH3BGRL3 SH3GLB2 SH3KBP1 SHISA4 SHROOM3 SIGIRR SIRAL2 SIVA1 SIX1 SKIL SKP1 SLC14A1 SLC20A1 SLC22A3 SLC25A3 SLC25A4 SLC2A3 SLC2A4RG SLC38A2 SLC39A1 SLC39A7 SLC40A1 SLC41A2 SLC4A7 SLC5A3 SLIT2 SLMAP SLPI SMAD9 SMC1A SMC4 SMDT1 SMIM10 SMOC1 SMOC2 SMS SMTN SNCG SNRNP25 SNRPB SNRPN SNTA1 SOCS1 SOCS2 SOCS3 SOD1 SOD2 SOD3 SORBS1 SORBS2 SORT1 SOX4 SP100 SPARC SPARCL1 SPATS2L SPCS2 SPCS3 SPECC1 SPEG SPINT2 SPOP SPP1 SPRY1 SPTBN1 SQSTM1 SRGN SRM SRPX SRSF4 SRSF5 SSBP2 SSBP3 SSBP4 SSR2 SSR3 SSR4 ST13 ST6GAL2 STAT1 STAT3 STEAP1 STEAP4 STING1 STK17B STMN1 STOM STUB1 SUGCT SULF1 SUMO3 SUN1 SUN2 SUPT16H SUSD5 SVIL SYNE1 SYNE2 SYNGR2 SYNM SYNPO2 SZRD1 TAGLN TAGLN2 TAPBP TAX1BP1 TBC1D1 TBCA TBCB TBL1X TC2N TCEAL1 TCEAL2 TCEAL3 TCEAL4 TCF4 TCTN1 TES TFPI TFPI2 TGFB1 TGFB1I1 TGFBR2 TGM2 THBD THBS1 THBS2 THRA THY1 TIMP1 TIMP2 TIMP3 TINAGL1 TKT TLE5 TLN1 TLN2 TM4SF1 TMBIM4 TMCO1 TMED10 TMED3 TMED9 TMEM106C TMEM123 TMEM167A TMEM179B TMEM204 TMEM258 TMEM45A TMEM47 TMEM50A TMEM59 TMEM9B TMOD3 TMSB10 TNC TNFAIP2 TNFAIP6 TNFRSF11B TNFRSF12A TNFRSF1A TNFSF10 TNFSF13B TNRC6A TNS1 TNXB TOMM20 TOMM7 TPBG TPD52L2 TPH1 TPI1 TPM1 TPM2 TPM3 TPPP3 TRAM1 TSC22D1 TSC22D3 TSEN34 TSPAN2 TSPAN4 TSPO TSPYL1 TSR2 TTC39B TTLL7 TUBA1A TUBA1B TUBA1C TUBB2A TWSG1 TXNRD1 TYMP UACA UBA2 UBC UBE2L6 UBE2M UBE3A UBXN1 UGCG UNC45A UNC5B UQCR11 UQCRB UQCRQ VAMP5 VASP VCAM1 VCAN VCL VGLL4 VIM VMA22 VMP1 WARS1 WDR1 WDR54 WFS1 WTIP WWTR1 XAF1 XBP1 XPA XRCC6 YAP1 YBX1 YIF1A YIPF2 YIPF3 YPEL5 YWHAQ ZBTB10 ZBTB16 ZBTB38 ZC3H13 ZEB1 ZFAND1 ZFHX3 ZFP36 ZFYVE21 ZMAT2 ZMAT3 ZNF292 ZNF385D ZNF580 ZYX

Column: 44161_2025_710_MOESM11_ESM.xlsx-Fig8_ISG_linear_regression-ISG; 44161_2025_710_MOESM11_ESM.xlsx-Fig8_ISG_plaque_phenotype-Unnamed_1; 44161_2025_710_MOESM11_ESM.xlsx-Fig8_ISG_plaque_phenotype-Plaque_instability_score; 44161_2025_710_MOESM11_ESM.xlsx-Fig8_ISG_plaque_phenotype-SMC; 44161_2025_710_MOESM18_ESM.xlsx-Fig8_ISG_linear_regression-ISG; and 3 more
Genes (7): IFI16 IFI27 IFI35 IFI44L IFIH1 IFIT3 ISG15

Column: 44161_2025_710_MOESM12_ESM.xlsx-ExtDat_Fig1_Gene_expression-ACTA2
Genes (5): ATF3 CNN1 EGR1 ISG15 KLF4

Column: 44161_2025_710_MOESM13_ESM.xlsx-SerumOnlyDEG-38DES-containinggenesobservedonlyintheSerumstate
Genes (22): ARL6IP4 BMAL2 BPNT1 CAVIN1 EMC1 EVI5 GNE MEGF8 NOP14 PHAX PLIN3 POLR1E PVR RAB2B S100A16 SLC25A43 SNAP23 SYNJ2BP TAF9B TCTA TRIM56 VKORC1

Column: 44161_2025_710_MOESM14_ESM.xlsx-ExtFig3_HCASMCexpression-FBLN5
Genes (7): FMOD ISG15 JUND MMP1 MMP10 NFKB1 RANBP3L
